Source: Rummagene, which extracts columns of genes from supplementary tables. Genes are given as human symbols even where the study used another organism, and not in the table's order.

Genes (1097): AACS, ABCA13, ABCC1, ABCC2, ABCC6, ABCG1, ABHD11, ABHD16B, ABLIM2, ABLIM3, ABO, ABTB3, ACKR3, ACP3, ACSF3, ACSL3, ACSS1, ACTL6B, ACTL7B, ACTL9, ACTN1, ACTR3B, ACTRT2, ADAM12, ADAMTS12, ADAMTS14, ADAMTS2, ADAMTS20, ADAR, ADARB1, ADARB2, ADCY3, ADCY8, ADCYAP1R1, ADGRA2, ADGRB1, ADGRL1, ADIG, AEBP2, AFF3, AGAP1, AGPAT3, AJAP1, AKAP9, AKR1E2, ALDH1A3, ALDH1B1, ALDH3B2, ALDH8A1, ALDOA, ALG10, ALG10B, ALK, ALPP, ALX4, AMN, ANGPTL2, ANKMY1, ANKRD26, ANO1, ANO2, ANXA6, AP1M1, AP2A2, APLNR, ARHGAP40, ARHGAP8, ARHGEF1, ARHGEF16, ARHGEF18, ARHGEF19, ARHGEF37, ARHGEF4, ARK2C, ARL4A, ARL4C, ARMC2, ARNT2, ARPC5L, ARSA, ASAP2, ASB1, ASB6, ASGR1, ASGR2, ASPHD2, ATP12A, ATP5F1B, AXL, B4GALNT4, BACH1, BATF3, BCAT2, BCL2, BCL2L14, BCO1, BEGAIN, BIN1, BMERB1, BOK, BPI, BPIFB1, BPIFB4, BPIFB6, BRD9, BSND, BTBD3, BUB3, C10orf120, C12orf75, C14orf180, C17orf67, C18orf54, C19orf81, C1QB, C1QTNF1, C21orf140, C2CD2, C2CD4C, C3, C3orf22, C7orf33, CACHD1, CACNA1I, CACNA2D3, CACNB2, CACNG1, CACNG2, CALB2, CALML5, CALN1, CALY, CAMK2A, CAMSAP1, CAMTA1, CARD11, CASP7, CASP8, CASQ1, CASZ1, CATSPERD, CBFA2T3, CCDC182, CCDC200, CCDC63, CCER2, CCL17, CCN4, CCNA2, CCND3, CCSER1, CD209, CD300A, CD300H, CD40, CD5, CD82, CD9, CDCP2, CDH13, CDH20, CDH22, CDH23, CDH4, CDH5, CDHR1, CDK13, CDRT4, CDYL2, CEACAM20, CEBPD, CELF5, CELSR1, CEP128, CEP164, CEP19, CEP192, CERS4, CES5A, CFAP184, CFAP20, CFAP77, CHD5, CHRFAM7A, CHSY1, CIITA, CITED2, CKS2, CLDN14, CLDN23, CLEC17A, CLMN, CMAS, CMKLR1, CNGB1, CNPY1, CNTNAP4, CNTNAP5, COBL, COL15A1, COL22A1, COL25A1, COL27A1, COL6A2, COL6A6, COL9A2, COMP, COPS8, COX4I1, CPAMD8, CPN2, CPNE2, CPNE9, CPXM2, CPZ, CRB2, CRHR2, CRMP1, CRYAA, CRYL1, CSF2RB, CSF3R, CSMD1, CSNK1G2, CSNK2A3, CST1, CST11, CST2, CST3, CST4, CST5, CST8, CSTPP1, CTIF, CTNND2, CTSL, CUL3, CX3CL1, CXCR4, CXCR5, CYP26B1, CYP2F1, CYP4F12, CYP4F2, CYRIA, DAB2IP, DACT2, DCLK1, DCTD, DDTL, DEFA6, DEFB1, DENND2A, DENND2B, DGKG, DICER1, DIO3, DIRAS2, DLEC1, DLGAP1, DLGAP4, DMRT1, DMRTA2, DMRTB1, DNAH9, DNAJA2, DNAJB6, DNAJC18, DNAJC3, DOCK1, DOCK10, DOCK3, DPEP1, DPF1, DPH2, DPH7, DPP6, DPYSL2, DPYSL4, DRAXIN, DRD1, DSCAM, DSCAML1, DTHD1, DTX1, DUSP1, DUSP2, DYRK1A, DYSF, EDAR, EDN1, EDN2, EDN3, EEF1A2, EFHD1, EGFR, EHBP1, EIF3D, ELAC2, ELAVL3, ELFN1, ELK3, ELOVL6, EMX2, EPC2, EPHA2, ERC1, ERCC6L2, ERG, ESPNL, ESR1, ETV4, ETV5, EVC2, EVI5L, F11, FADD, FAM13C, FAM149A, FAM163B, FAM167A, FAM184A, FAM204A, FAM20C, FAM222A, FAM240C, FAM3B, FAM53A, FAM78A, FASN, FAT2, FBLN7, FBN3, FBRSL1, FBXO16, FBXO17, FBXO7, FCER2, FCMR, FCN1, FGD3, FGF2, FGF3, FGFBP1, FGR, FIBCD1, FLT1, FNDC3A, FOXC1, FOXI2, FOXL1, FRMD3, FRMD4A, FSCN2, FSTL4, FZD10, FZD2, FZD8, FZD9, GABBR2, GABRA5, GAL, GAL3ST2, GALNT16, GALNT18, GALNT9, GALNTL5, GALP, GALR1, GAPVD1, GAS1, GAS6, GATA3, GBX2, GCNT2, GDF6, GFRA2, GGTLC1, GGTLC2, GHDC, GLDC, GLI2, GLIS3, GLRX3, GNA12, GNA14, GNAQ, GNAS, GOLM1, GOT2, GPA33, GPAM, GPAT2, GPC1, GPR137B, GPR148, GPR15LG, GPR35, GPRIN1, GPRIN2, GRAMD1B, GRAMD4, GRB10, GREM2, GRID1, GRIK3, GRIN2A, GRK7, GRM4, GRM8, GSC, GSE1, GSG1, GSG1L, GSTT2B, GYPC, H1-10, H6PD, HAPLN3, HAPSTR1, HDGFL2, HELLS, HERPUD2, HHAT, HINT1, HIVEP3, HMCN2, HMX1, HNF1A, HNF4A, HNRNPD, HRH1, HRH4, HS6ST1, HSH2D, HSPA9, HSPBP1, HSPG2, HTRA3, ICA1, ICE1, ICOSLG, ID1, IFITM10, IGFBP3, IGLL1, IL12RB1, IL12RB2, IL15RA, IL1R2, IL22RA2, IL31RA, IL4R, IMPA2, INAFM1, INPP5A, INSIG1, INSM1, INSR, IPO5, IQGAP2, IQSEC1, IQSEC3, IRX1, IRX5, ISCU, ISYNA1, ITFG1, ITGB1BP1, ITGB2, ITIH3, ITPKA, JADE2, JAG1, JAKMIP1, JPH2, KAZN, KCNA3, KCNAB2, KCNB1, KCNC1, KCNF1, KCNH2, KCNIP1, KCNIP2, KCNIP3, KCNIP4, KCNJ12, KCNJ18, KCNJ6, KCNK9, KCNMA1, KCNQ2, KCNQ3, KCNT1, KCNV2, KCTD17, KDM4B, KIAA0040, KIF14, KIF21B, KIF23, KIF2B, KIF4B, KIF5C, KIF6, KISS1, KLF6, KLHDC7A, KLHL26, KLHL29, KLHL38, KLK5, KNDC1, KRT77, KSR2, LAMC3, LBHD2, LBP, LCK, LDLRAD3, LDLRAP1, LEP, LEPROTL1, LGI4, LGR6, LHFPL7, LHX5, LIG4, LINGO1, LIPI, LMF1, LMTK3, LOC102724652, LOC124900286, LOXHD1, LPA, LRCH4, LRRC18, LRRC27, LRRC37A3, LRRC4C, LRRC74A, LSM14A, LSM3, LUZP2, LY6D, LYPD1, MACROD1, MAEA, MAFB, MAG, MAGEL2, MAP1LC3B2, MAP2K3, MAP3K19, MAP3K21, MB, MBD3L1, MBOAT1, MBP, MBTPS1, MCF2L, MCFD2, MCM5, MED9, MEGF6, MESP1, METTL9, MEX3D, MGAM2, MGAT5, MIER2, MINAR1, MINDY4, MINPP1, MLPH, MMP8, MN1, MOB2, MPC1, MPHOSPH6, MPP2, MPZ, MRAP, MRM1, MROH5, MRPL15, MRTFB, MS4A6A, MSRA, MTBP, MTSS1, MUC5AC, MUC6, MXRA8, MYBPC3, MYEOV, MYO16, MYO18B, MYO7A, MYT1, MYT1L, N4BP1, NAA11, NATD1, NAV1, NAV2, NBPF15, NCAPG2, NCK2, NCKAP5, NDRG1, NDRG3, NDUFAF8, NDUFV2, NEDD9, NEU2, NFATC2, NFIC, NFIX, NGEF, NHSL1, NID1, NINL, NKG7, NKX1-1, NLGN1, NLRC3, NLRC5, NMRK2, NOC4L, NOD2, NOG, NOS1, NPIPA7, NPS, NPTX1, NPTX2, NPY2R, NPY4R, NR1D1, NRP1, NSG2, NSMCE3, NTN5, NUB1, NUBP1, NUS1, NWD1, NXNL2, OAT, OCA2, OGDHL, OLFM1, OLFML3, ONECUT3, OPCML, OPN4, OPRL1, OPTC, OSBPL2, OSBPL5, OSBPL8, OTOS, OTUB1, OTUD7A, PACRG, PALD1, PALLD, PARVG, PAX5, PBX3, PCBP3, PCP4, PDCD1, PDCD6IP, PDE10A, PDE2A, PDE9A, PDGFA, PDYN, PENK, PEPD, PERM1, PFKFB3, PFKP, PGBD2, PGM1, PHACTR3, PHLDA1, PHYKPL, PIAS4, PIEZO2, PIM1, PITRM1, PIWIL1, PKD1L1, PKD1L2, PKN2, PLCG2, PLEKHA2, PLG, PLLP, PLXNA2, PLXNA4, PMAIP1, PMEPA1, PNMA6E, PODN, PODXL, POLD2, POLL, PON1, PPIF, PPM1E, PPP1R14C, PPP2R2C, PPP5C, PPP6R1, PPP6R2, PRAP1, PRCD, PRDM1, PRDM8, PRG4, PRIMA1, PRKAG2, PRLH, PRLHR, PRLR, PRR22, PRR23E, PRTFDC1, PSAPL1, PSAT1, PSMB1, PSMC2, PTCH1, PTGER2, PTGIS, PTGS1, PTH1R, PTPN1, PTPN20, PTPRS, PWWP2B, PXDC1, PXDN, PXDNL, R3HDM2, RAB11FIP2, RAB28, RAB37, RAD54L, RAG2, RALB, RALGDS, RAMP1, RANBP6, RAP2A, RARB, RASA3, RASD2, RASGEF1B, RASGRF1, RASGRF2, RBFOX1, RBFOX3, RBPJ, RBPJL, REELD1, REPIN1, RFTN1, RFX2, RGCC, RGMA, RGS12, RGS3, RGS9, RHOU, RHPN1, RILPL1, RIMBP2, RIMS1, RIOX2, RIPK4, RIPOR2, RNASET2, RNF112, RNF130, RNF213, RNF216, RNF4, RNFT2, ROR2, RPL38, RPS6KA2, RPTOR, RSF1, RTBDN, RTP5, RUFY4, RUNX2, RXRA, RYBP, S1PR3, SALL1, SALL3, SAMD13, SARDH, SCARA5, SCARB1, SCGB1D2, SCGB2A2, SCGB3A1, SCML4, SCN11A, SCNN1B, SCNN1G, SCRG1, SDC1, SDK1, SDK2, SDR9C7, SDS, SEC14L3, SECISBP2, SELENON, SEMA4D, SEMA6D, SEPTIN5, SEPTIN9, SERPINA12, SERPINA2, SERPINA5, SEZ6L, SFMBT2, SFSWAP, SGCD, SH2B3, SH2D4B, SH3BGR, SH3BP4, SH3PXD2A, SH3TC1, SHANK2, SHB, SHISA6, SHISA7, SHISAL1, SIL1, SIN3A, SIN3B, SIRT5, SLA, SLC13A4, SLC13A5, SLC15A4, SLC16A5, SLC17A9, SLC18A2, SLC19A1, SLC22A12, SLC22A7, SLC28A3, SLC2A10, SLC2A5, SLC2A6, SLC35F3, SLC35H1, SLC38A10, SLC45A1, SLC4A3, SLC4A5, SLC6A3, SLC7A10, SLC9A1, SLC9A3, SLC9A9, SLFN13, SMAD6, SMAD7, SMARCA2, SMIM17, SMIM24, SMOC2, SMOX, SNCAIP, SNN, SNORC, SNPH, SNRPE, SNTG1, SNX16, SNX18, SNX32, SORBS2, SOX1, SOX9, SP3, SPAAR, SPATA18, SPATA3, SPATC1, SPI1, SPMIP1, SPRED2, SRC, SRL, SSTR5, SSX2IP, ST18, STAP2, STARD8, STH, STK10, STK25, STX1A, STX3, SULF2, SULT2B1, SURF4, SUSD1, SUZ12, SVIL, SYF2, SYK, SYNJ2, SYT2, SYT6, SYT8, TAC4, TACC1, TAF11, TAFA5, TARS1, TAS1R2, TAS2R40, TBC1D16, TBC1D2, TBCEL, TBL2, TBX21, TBX3, TBX5, TBXA2R, TCERG1L, TCF20, TCIM, TCP10L, TCP11, TCTN2, TDRD1, TECRL, TECTA, TENT5C, TEX29, TEX51, TFAP2C, TFAP2D, TFCP2L1, TFDP1, TFF3, TG, THBS2, THY1, TIAM1, TIFAB, TIMM22, TINCR, TIPE1, TLR10, TLR2, TMC6, TMEM108, TMEM119, TMEM130, TMEM132B, TMEM132D, TMEM170B, TMEM177, TMEM179, TMEM18, TMEM221, TMEM242, TMEM244, TMEM250, TMEM255B, TMEM38B, TMEM72, TMEM74B, TMEM98, TMOD3, TMPRSS6, TMPRSS9, TMSB10, TNFRSF19, TNFSF8, TNFSF9, TNP1, TOM1L1, TP53I11, TPK1, TPM4, TPO, TPTE, TRABD2A, TRABD2B, TRAPPC10, TRIB1, TRIM32, TRIML1, TRPM2, TRPM5, TRPV4, TRPV6, TSHZ3, TTC6, TTLL1, TTLL2, TUBA1B, TUBGCP3, TWIST2, TXNDC2, TXNL1, TXNRD2, UBALD2, UBASH3A, UBE2K, UBE2QL1, UBE2V2, UBIAD1, UBR2, UCK1, UCN3, UNC13A, UNC5A, UNCX, UPK3A, URI1, UROC1, USH1C, USP29, USP43, UTS2, UVSSA, VAC14, VANGL1, VAV2, VEGFA, VIPR2, VN1R5, VSTM2B, VWC2, VWCE, WBP2NL, WDFY4, WDR4, WDR45B, WDR5, WDR89, WFDC1, WNK2, WNT3A, WNT7B, XPR1, XRCC5, ZAR1L, ZBTB18, ZBTB40, ZC3H6, ZDHHC11, ZDHHC7, ZFAND6, ZMAT4, ZMIZ2, ZMYM5, ZNF12, ZNF250, ZNF32, ZNF385B, ZNF407, ZNF423, ZNF436, ZNF454, ZNF469, ZNF536, ZNF557, ZNF579, ZNF664, ZNF691, ZNF704, ZNF707, ZNRF4, ZP4, ZSWIM4
Column: 41467_2019_9970_MOESM5_ESM.xls-intesect_CFMS_broadpeaks_IDR_d0-Nearest_Ensembl
Caption: an anti-CSF-1R antibody in monocytes sorted from three healthy donors. Broad peak calling using MACS**2**  Supplementary Data 2

Genes (1098): AACS, ABCA13, ABCC1, ABCC2, ABCC6, ABCG1, ABHD11, ABHD16B, ABLIM2, ABLIM3, ABO, ABTB3, ACKR3, ACP3, ACSF3, ACSL3, ACSS1, ACTL6B, ACTL7B, ACTL9, ACTN1, ACTR3B, ACTRT2, ADAM12, ADAMTS12, ADAMTS14, ADAMTS2, ADAMTS20, ADAR, ADARB1, ADARB2, ADCY3, ADCY8, ADCYAP1R1, ADGRA2, ADGRB1, ADGRL1, ADIG, AEBP2, AFF3, AGAP1, AGPAT3, AJAP1, AKAP9, AKR1E2, ALDH1A3, ALDH1B1, ALDH3B2, ALDH8A1, ALDOA, ALG10, ALG10B, ALK, ALPP, ALX4, AMN, ANGPTL2, ANKMY1, ANKRD26, ANO1, ANO2, ANXA6, AP1M1, AP2A2, APLNR, ARHGAP40, ARHGAP8, ARHGEF16, ARHGEF18, ARHGEF19, ARHGEF37, ARHGEF4, ARK2C, ARL4A, ARL4C, ARMC2, ARNT2, ARPC5L, ARSA, ASAP2, ASB1, ASB6, ASGR1, ASGR2, ASPHD2, ATP12A, ATP5F1B, AXL, B4GALNT4, BAGE, BATF3, BCAT2, BCL2, BCL2L14, BCO1, BEGAIN, BIN1, BLACAT1, BMERB1, BOK, BPI, BPIFB1, BPIFB4, BPIFB6, BRD9, BSND, BTBD3, BUB3, C10orf120, C12orf75, C14orf180, C16orf82, C17orf67, C18orf54, C19orf81, C1QB, C1QTNF1, C21orf140, C2CD2, C2CD4C, C3, C3orf22, C7orf33, CACHD1, CACNA1I, CACNA2D3, CACNB2, CACNG1, CACNG2, CALB2, CALML5, CALN1, CALY, CAMK2A, CAMSAP1, CAMTA1, CARD11, CASP7, CASP8, CASQ1, CASZ1, CATSPERD, CBFA2T3, CCDC182, CCDC200, CCDC63, CCER2, CCL17, CCN4, CCNA2, CCND3, CCSER1, CD209, CD300A, CD300H, CD40, CD5, CD82, CD9, CDCP2, CDH13, CDH20, CDH22, CDH23, CDH4, CDH5, CDHR1, CDK13, CDRT4, CDYL2, CEACAM20, CEBPD, CELF5, CELSR1, CEP128, CEP164, CEP19, CEP192, CERS4, CES5A, CFAP184, CFAP20, CFAP77, CHD5, CHRFAM7A, CHSY1, CIITA, CITED2, CKS2, CLDN14, CLDN23, CLEC17A, CLMN, CMAS, CMKLR1, CNGB1, CNPY1, CNTNAP4, CNTNAP5, COBL, COL15A1, COL22A1, COL25A1, COL27A1, COL6A2, COL6A6, COL9A2, COMP, COPS8, COX4I1, CPAMD8, CPN2, CPNE2, CPNE9, CPXM2, CPZ, CRB2, CRHR2, CRMP1, CRYAA, CRYL1, CSF2RB, CSF3R, CSMD1, CSNK1G2, CSNK2A3, CST1, CST11, CST2, CST3, CST4, CST5, CST8, CSTPP1, CTIF, CTNND2, CTSL, CUL3, CX3CL1, CXCR4, CXCR5, CYP26B1, CYP2F1, CYP4F12, CYP4F2, CYRIA, DAB2IP, DACT2, DCLK1, DCTD, DDTL, DEFA6, DEFB1, DENND2A, DENND2B, DGKG, DICER1, DIO3, DIRAS2, DLEC1, DLGAP1, DLGAP4, DMRT1, DMRTA2, DMRTB1, DNAH9, DNAJA2, DNAJB6, DNAJC18, DNAJC3, DOCK1, DOCK10, DOCK3, DPEP1, DPF1, DPH2, DPH7, DPP6, DPYSL2, DPYSL4, DRAXIN, DRD1, DSCAM, DSCAML1, DTHD1, DTX1, DUSP1, DUSP2, DYRK1A, DYSF, EDAR, EDN1, EDN2, EDN3, EEF1A2, EFHD1, EGFR, EHBP1, EIF3D, ELAC2, ELAVL3, ELFN1, ELK3, ELOVL6, EMX2, EPC2, EPHA2, ERC1, ERCC6L2, ERG, ESPNL, ESR1, ETV4, ETV5, EVC2, EVI5L, F11, FADD, FAM13C, FAM149A, FAM163B, FAM167A, FAM184A, FAM204A, FAM20C, FAM222A, FAM3B, FAM53A, FAM78A, FASN, FAT2, FBLN7, FBN3, FBRSL1, FBXO16, FBXO17, FBXO7, FCER2, FCMR, FCN1, FGD3, FGF2, FGF3, FGFBP1, FGR, FIBCD1, FLT1, FNDC3A, FOXC1, FOXI2, FOXL1, FRMD3, FRMD4A, FSCN2, FSTL4, FZD10, FZD2, FZD8, FZD9, GABBR2, GABRA5, GAL, GAL3ST2, GALNT16, GALNT18, GALNT9, GALNTL5, GALP, GALR1, GAPVD1, GAS1, GAS6, GATA3, GBX2, GCNT2, GDF6, GFRA2, GGTLC1, GGTLC2, GHDC, GLDC, GLI2, GLIS3, GLRX3, GNA12, GNA14, GNAQ, GNAS, GOLM1, GOT2, GPA33, GPAM, GPAT2, GPC1, GPR137B, GPR148, GPR15LG, GPR35, GPRIN1, GPRIN2, GRAMD1B, GRAMD4, GRB10, GREM2, GRID1, GRIK3, GRIN2A, GRK7, GRM4, GRM8, GSC, GSE1, GSG1, GSG1L, GSTT2B, GYPC, H1-10, H6PD, HAPLN3, HAPSTR1, HDGFL2, HELLS, HERPUD2, HHAT, HINT1, HIVEP3, HMCN2, HMX1, HNF1A, HNF4A, HNRNPD, HRH1, HRH4, HS6ST1, HSH2D, HSPA9, HSPBP1, HSPG2, HTRA3, ICA1, ICE1, ICOSLG, ID1, IFITM10, IGFBP3, IGLL1, IGSF9B, IL12RB1, IL12RB2, IL15RA, IL1R2, IL22RA2, IL31RA, IL4R, IMPA2, INAFM1, INPP5A, INSIG1, INSM1, INSR, IPO5, IQGAP2, IQSEC1, IQSEC3, IRX1, IRX5, ISCU, ISYNA1, ITFG1, ITGB1BP1, ITGB2, ITIH3, ITPKA, JADE2, JAG1, JAKMIP1, JPH2, KAZN, KCNA3, KCNAB2, KCNB1, KCNC1, KCNF1, KCNH2, KCNIP1, KCNIP2, KCNIP3, KCNIP4, KCNJ12, KCNJ18, KCNJ6, KCNK9, KCNMA1, KCNQ2, KCNQ3, KCNT1, KCNV2, KCTD17, KDM4B, KIAA0040, KIF14, KIF21B, KIF23, KIF2B, KIF4B, KIF5C, KIF6, KISS1, KLF6, KLHDC7A, KLHL26, KLHL29, KLHL38, KLK5, KNDC1, KRT77, KSR2, LAMC3, LBHD2, LBP, LCK, LDLRAD3, LDLRAP1, LEP, LEPROTL1, LGI4, LGR6, LHFPL7, LHX5, LIG4, LINGO1, LIPI, LMF1, LMTK3, LOC102724652, LOC728392, LOXHD1, LPA, LRCH4, LRRC18, LRRC27, LRRC37A3, LRRC4C, LRRC74A, LSM14A, LSM3, LUZP2, LY6D, LYPD1, MACROD1, MAEA, MAFB, MAG, MAGEL2, MAP1LC3B2, MAP2K3, MAP3K19, MAP3K21, MB, MBD3L1, MBOAT1, MBP, MBTPS1, MCF2L, MCFD2, MCM5, MED9, MEGF6, MESP1, METTL9, MEX3D, MGAM2, MGAT5, MIER2, MINAR1, MINDY4, MINPP1, MLPH, MMP8, MN1, MOB2, MPC1, MPHOSPH6, MPP2, MPZ, MRAP, MRM1, MROH5, MRPL15, MRTFB, MS4A6A, MSRA, MTBP, MTSS1, MUC2, MUC5AC, MUC6, MXRA8, MYBPC3, MYEOV, MYO16, MYO18B, MYO7A, MYT1, MYT1L, N4BP1, NAA11, NATD1, NAV1, NAV2, NBPF15, NCAPG2, NCK2, NCKAP5, NDRG1, NDRG3, NDUFAF8, NDUFV2, NEDD9, NEU2, NFATC2, NFIC, NFIX, NGEF, NHSL1, NID1, NINL, NKG7, NKX1-1, NLGN1, NLRC3, NLRC5, NMRK2, NOC4L, NOD2, NOG, NOS1, NPBWR1, NPEPL1, NPIPA7, NPS, NPTX1, NPTX2, NPY2R, NPY4R, NR1D1, NRP1, NSG2, NSMCE3, NTN5, NUB1, NUBP1, NUS1, NWD1, NXNL2, OAT, OCA2, OGDHL, OLFM1, OLFML3, ONECUT3, OPCML, OPN4, OPRL1, OPTC, OSBPL2, OSBPL5, OSBPL8, OTOS, OTUB1, OTUD7A, PACRG, PALD1, PALLD, PARVG, PAX5, PBX3, PCBP3, PCP4, PDCD1, PDCD6IP, PDE10A, PDE2A, PDE9A, PDGFA, PDYN, PENK, PEPD, PERM1, PFKFB3, PFKP, PGBD2, PGM1, PHACTR3, PHLDA1, PHYKPL, PIAS4, PIEZO2, PIM1, PITRM1, PIWIL1, PKD1L1, PKD1L2, PKN2, PLCG2, PLEKHA2, PLG, PLLP, PLXNA2, PLXNA4, PMAIP1, PMEPA1, PNMA6E, PODN, PODXL, POLD2, POLL, POLR2A, PON1, PPIF, PPM1E, PPP1R14C, PPP2R2C, PPP5C, PPP6R1, PPP6R2, PRAP1, PRCD, PRDM1, PRDM8, PRG4, PRIMA1, PRKAG2, PRLH, PRLHR, PRLR, PRR22, PRR23E, PRTFDC1, PSAPL1, PSAT1, PSMB1, PSMC2, PTCH1, PTGER2, PTGIS, PTGS1, PTH1R, PTPN1, PTPN20, PTPRS, PWWP2B, PXDC1, PXDN, PXDNL, R3HDM2, RAB11FIP2, RAB28, RAB37, RAD54L, RAG2, RALB, RALGDS, RAMP1, RANBP6, RAP2A, RARB, RASA3, RASD2, RASGEF1B, RASGRF1, RASGRF2, RBFOX1, RBFOX3, RBPJ, RBPJL, REELD1, REPIN1, RFTN1, RFX2, RGCC, RGMA, RGS12, RGS3, RGS9, RHOU, RHPN1, RILPL1, RIMBP2, RIMS1, RIOX2, RIPK4, RIPOR2, RNASET2, RNF112, RNF130, RNF213, RNF216, RNF4, RNFT2, ROR2, RPL38, RPS6KA2, RPTOR, RSF1, RTBDN, RTP5, RUFY4, RUNX2, RXRA, RYBP, S1PR3, SALL1, SALL3, SAMD13, SARDH, SCARA5, SCARB1, SCGB1D2, SCGB2A2, SCGB3A1, SCML4, SCN11A, SCNN1B, SCNN1G, SCRG1, SDC1, SDK1, SDK2, SDR9C7, SDS, SEC14L3, SECISBP2, SELENON, SEMA4D, SEMA6D, SERPINA12, SERPINA2, SERPINA5, SEZ6L, SFMBT2, SFSWAP, SGCD, SH2B3, SH2D4B, SH3BGR, SH3BP4, SH3PXD2A, SH3TC1, SHANK2, SHB, SHISA6, SHISA7, SHISAL1, SIL1, SIN3A, SIN3B, SIRT5, SLA, SLC13A4, SLC13A5, SLC15A4, SLC16A5, SLC17A9, SLC18A2, SLC19A1, SLC22A12, SLC22A7, SLC28A3, SLC2A10, SLC2A5, SLC2A6, SLC35F3, SLC35H1, SLC38A10, SLC45A1, SLC4A3, SLC4A5, SLC6A3, SLC7A10, SLC9A1, SLC9A3, SLC9A9, SLFN13, SMAD6, SMAD7, SMARCA2, SMIM17, SMIM24, SMOC2, SMOX, SNCAIP, SNN, SNORC, SNPH, SNRPE, SNTG1, SNX16, SNX18, SNX32, SOD2, SORBS2, SOX1, SOX9, SP3, SPAAR, SPATA18, SPATA3, SPATC1, SPI1, SPRED2, SRC, SRL, SSTR5, SSX2IP, ST18, STAP2, STARD8, STH, STK10, STK25, STX1A, STX3, SULF2, SULT2B1, SURF4, SUSD1, SUZ12, SVIL, SYF2, SYK, SYNJ2, SYT2, SYT6, SYT8, TAC4, TACC1, TAF11, TAFA5, TARS1, TAS1R2, TAS2R40, TBC1D16, TBC1D2, TBCEL, TBL2, TBX21, TBX3, TBX5, TBXA2R, TCERG1L, TCF20, TCIM, TCP10L, TCP11, TCTN2, TDRD1, TECRL, TECTA, TENT5C, TEX29, TEX51, TFAP2C, TFAP2D, TFCP2L1, TFDP1, TFF3, TG, THBS2, THY1, TIAM1, TIFAB, TIMM22, TINCR, TIPE1, TLR10, TLR2, TMC6, TMEM108, TMEM119, TMEM130, TMEM132B, TMEM132D, TMEM170B, TMEM177, TMEM179, TMEM18, TMEM221, TMEM242, TMEM244, TMEM250, TMEM255B, TMEM38B, TMEM72, TMEM74B, TMEM98, TMOD3, TMPRSS6, TMPRSS9, TMSB10, TNFRSF19, TNFSF8, TNFSF9, TNP1, TOM1L1, TP53I11, TPK1, TPM4, TPO, TPTE, TRABD2A, TRABD2B, TRAPPC10, TRIB1, TRIM32, TRIML1, TRPM2, TRPM5, TRPV4, TRPV6, TSHZ3, TTC6, TTLL1, TTLL2, TUBA1B, TUBGCP3, TWIST2, TXNDC2, TXNL1, TXNRD2, UBALD2, UBASH3A, UBE2K, UBE2QL1, UBE2V2, UBIAD1, UBR2, UCK1, UCN3, UNC13A, UNC5A, UNCX, UPK3A, URI1, UROC1, USH1C, USP29, USP43, UTS2, VAC14, VANGL1, VAV2, VEGFA, VIPR2, VN1R5, VSTM2B, VWC2, VWCE, WBP2NL, WDFY4, WDR4, WDR45B, WDR5, WDR89, WFDC1, WNK2, WNT3A, WNT7B, XPR1, XRCC5, ZAR1L, ZBTB18, ZBTB40, ZC3H6, ZDHHC11, ZDHHC7, ZFAND6, ZMAT4, ZMIZ2, ZMYM5, ZNF12, ZNF250, ZNF32, ZNF385B, ZNF407, ZNF423, ZNF436, ZNF454, ZNF469, ZNF536, ZNF557, ZNF579, ZNF664, ZNF691, ZNF704, ZNRF4, ZP4, ZSWIM4
Column: 41467_2019_9970_MOESM5_ESM.xls-intesect_CFMS_broadpeaks_IDR_d0-Gene_Name
Caption: an anti-CSF-1R antibody in monocytes sorted from three healthy donors. Broad peak calling using MACS**2**  Supplementary Data 2

Genes (438): ABCG1, ABHD16B, ACKR3, ACP3, ACTL9, ACTR3B, ADAMTS12, ADAR, ADCY3, ADCYAP1R1, ADGRB1, AFF3, AGAP1, AGPAT3, AK3, ALDH3B2, ALG10, ALG10B, ALK, AMN, ANK1, ANKRD30BL, AP1M1, ARF1, ARHGAP40, ARHGEF1, ARHGEF16, ARHGEF37, ARHGEF4, ARL4C, ARNT2, ARSA, ASB1, ASGR1, ASGR2, AXL, B4GALNT4, BCL2, BEGAIN, BIN1, BOK, BPI, BST1, BUB3, C10orf120, C14orf180, C17orf67, C2CD2, C3, C7orf33, CACHD1, CACNA1I, CACNB2, CACNG2, CALY, CAMSAP1, CAMTA1, CARD11, CASP7, CASQ1, CASZ1, CCDC200, CCL17, CCT8L2, CD300A, CD300H, CD300LB, CD9, CDCP2, CDH22, CDH23, CDH4, CDYL2, CEACAM20, CEBPD, CELF5, CFAP20, CKS2, CLDN14, CLDN23, CLMN, CMKLR1, CNTNAP5, COBL, COL22A1, COPS8, CPN2, CPNE2, CPXM2, CRB2, CRYAA, CRYL1, CSF2RB, CSMD1, CSNK2A3, CST11, CST8, CTNND2, CTSL, CTTN, CWH43, CYRIA, DAB2IP, DCLK1, DCTD, DEFB115, DIRAS2, DLEC1, DLGAP1, DNAJB6, DOCK10, DPEP1, DPP6, DSCAM, DSCAML1, DYSF, ECE1, EDN2, EFHD1, EHBP1, ELAVL3, ELK3, EMB, EPHA3, ERG, ESPNL, EVC2, EXOC3L4, F11, FAM135B, FAM149A, FAM167A, FAM184A, FAM204A, FAM222A, FAM53A, FBN3, FBXL14, FCER2, FCMR, FCN1, FGD3, FGF3, FGR, FLT1, FSCN2, FSTL4, FZD2, GABRA5, GALNT16, GALR1, GAPVD1, GARIN5A, GAS1, GATA5, GCNT1, GCNT2, GFRA2, GGTLC1, GLDC, GNA12, GNAS, GOLM1, GPA33, GPC1, GPR15LG, GPRIN2, GREM2, GRIN2A, GRM4, GSE1, GYPC, HAPLN3, HCN1, HDGFL2, HFM1, HHAT, HNF1A, HSPA9, HUS1, ICE1, ICOSLG, IFITM10, IFT81, IL31RA, INSIG1, IQGAP2, IRX1, ISYNA1, ITGB1BP1, JAKMIP1, KCNA3, KCNAB2, KCNH2, KCNIP1, KCNIP3, KCNJ18, KCNJ6, KCNK9, KDM4B, KIF23, KISS1, KLHL29, KMT2C, KNDC1, KPNA6, KSR2, LAMC3, LAPTM4B, LGR6, LOXHD1, LRCH4, LRRC27, LSM3, LY6D, MACF1, MAG, MAMDC2, MAP2K3, MAP3K4, MBP, MCFD2, MCM5, MEGF6, MMP8, MOB2, MPC1, MRM1, MROH5, MRPL15, MTIF3, MTSS1, MUC3A, MUC5AC, MUC5B, MUC6, MVK, MXRA8, MYBPC3, MYO1D, MYO1F, MYT1, MYT1L, N4BP1, NAA11, NCAPG2, NCK2, NCKAP5, NCOR2, NDE1, NDRG1, NFIX, NMNAT1, NOC4L, NOD2, NOS1, NPIPA7, NPS, NPY4R, NRARP, NSUN6, NUB1, NXNL2, OAT, OLFM1, OPCML, OR11H12, OR4C46, OSBPL2, OTUB1, PAX5, PCBP3, PCNT, PCP4, PDCD1, PDE10A, PDE3A, PDE9A, PDGFA, PEPD, PFKP, PHLDB1, PHTF2, PHYKPL, PIWIL1, PLAUR, PLEKHA2, PLXNA4, PODN, PODXL, POTEA, PPIF, PPP2R2C, PPP5C, PPP6R2, PRCD, PRDM8, PRLH, PRLHR, PRR23E, PSMC2, PSPC1, PTCH1, PTPRS, PWWP2B, PXDN, RAB37, RALB, RALGDS, RAMP1, RASA3, RASGEF1B, RBFOX1, REPIN1, RFK, RGCC, RHOU, RIMBP2, ROCK1, ROR2, RPL38, RPTOR, RTP5, RXRA, RYBP, SALL3, SARDH, SCRG1, SDC1, SDK1, SEC14L1, SECISBP2, SEMA4D, SENP5, SEPTIN9, SERPINA12, SERPINA2, SERPINA5, SFSWAP, SH2D4B, SH3BGR, SH3BP4, SHISA6, SHISAL1, SLC13A4, SLC15A4, SLC17A9, SLC22A12, SLC2A10, SLC35F3, SLC7A10, SMIM17, SMOC2, SNTG1, SNX16, SNX32, SPIN4, SPRY3, SPSB1, SRC, SRRM4, ST18, STK25, STX3, SULF1, SV2B, SYCE1, SYK, TACC1, TAFA5, TARS1, TAS2R40, TBC1D16, TBCEL, TBX3, TBXA2R, TCP11, TECRL, TEX51, TFAP2C, TFCP2L1, TG, THBS2, TIAM1, TIFAB, TIMM22, TLR10, TLR2, TMEM114, TMEM119, TMEM130, TMEM132D, TMEM255B, TMEM38B, TMEM91, TMPRSS9, TMSB10, TNFRSF19, TNFSF9, TPM4, TPTE, TRABD2A, TRAF3IP3, TRAPPC10, TRIM48, TRIM49B, TRPM2, TSHZ3, TTLL2, TWIST2, UBE2K, UBE2QL1, UBIAD1, UCN3, UNC45B, UPK3A, USP29, VAC14, VANGL1, VIPR2, VWC2, WNT7B, ZBTB40, ZDHHC7, ZFP36L2, ZIC3, ZMAT4, ZNF12, ZNF436, ZNF454, ZNF506, ZNF536, ZNF605, ZNF716, ZNF836, ZNF92, ZXDA, ZZZ3
Column: 41467_2019_9970_MOESM12_ESM.xls-intersect_CFMS_H3K4me3_d0_annot-Nearest_Ensembl
Caption: Supplementary Data 9

Genes (441): ABCG1, ABHD16B, ACKR3, ACP3, ACTL9, ACTR3B, ADAMTS12, ADAR, ADCY3, ADCYAP1R1, ADGRB1, AFF3, AGAP1, AGPAT3, AK3, ALDH3B2, ALG10, ALG10B, ALK, AMN, ANK1, ANKRD30BL, AP1M1, ARF1, ARHGAP40, ARHGEF16, ARHGEF37, ARHGEF4, ARL4C, ARNT2, ARSA, ASB1, ASGR1, ASGR2, AXL, B4GALNT4, BAGE, BAGE5, BCL2, BEGAIN, BIN1, BOK, BPI, BST1, BUB3, C10orf120, C14orf180, C16orf82, C17orf67, C2CD2, C3, C7orf33, CACHD1, CACNA1I, CACNB2, CACNG2, CALY, CAMSAP1, CAMTA1, CARD11, CASP7, CASQ1, CASZ1, CCDC200, CCL17, CCT8L2, CD300A, CD300H, CD300LB, CD9, CDCP2, CDH22, CDH23, CDH4, CDYL2, CEACAM20, CEBPD, CELF5, CFAP20, CKS2, CLDN14, CLDN23, CLMN, CMKLR1, CNTNAP5, COBL, COL22A1, COPS8, CPN2, CPNE2, CPXM2, CRB2, CRYAA, CRYL1, CSF2RB, CSMD1, CSNK2A3, CST11, CST8, CTNND2, CTSL, CTTN, CWH43, CYRIA, DAB2IP, DCLK1, DCTD, DEFB115, DIRAS2, DLEC1, DLGAP1, DNAJB6, DOCK10, DPEP1, DPP6, DSCAM, DSCAML1, DYSF, ECE1, EDN2, EFHD1, EHBP1, ELAVL3, ELK3, EMB, EPHA3, ERG, ESPNL, EVC2, EXOC3L4, F11, FAM135B, FAM149A, FAM167A, FAM184A, FAM204A, FAM222A, FAM53A, FBN3, FBXL14, FCER2, FCMR, FCN1, FGD3, FGF3, FGR, FLT1, FSCN2, FSTL4, FZD2, GABRA5, GALNT16, GALR1, GAPVD1, GARIN5A, GAS1, GATA5, GCNT1, GCNT2, GFRA2, GGTLC1, GLDC, GNA12, GNAS, GOLM1, GPA33, GPC1, GPR15LG, GPRIN2, GREM2, GRIN2A, GRM4, GSE1, GYPC, HAPLN3, HCN1, HDGFL2, HFM1, HHAT, HNF1A, HSPA9, HUS1, ICE1, ICOSLG, IFITM10, IFT81, IL31RA, INSIG1, IQGAP2, IRX1, ISYNA1, ITGB1BP1, JAKMIP1, KCNA3, KCNAB2, KCNH2, KCNIP1, KCNIP3, KCNJ18, KCNJ6, KCNK9, KDM4B, KIF23, KISS1, KLHL29, KMT2C, KNDC1, KPNA6, KSR2, LAMC3, LAPTM4B, LGR6, LOXHD1, LRCH4, LRRC27, LSM3, LY6D, MACF1, MAG, MAMDC2, MAP2K3, MAP3K4, MBP, MCFD2, MCM5, MEGF6, MMP8, MOB2, MPC1, MRM1, MROH5, MRPL15, MTIF3, MTSS1, MUC2, MUC3A, MUC5AC, MUC5B, MUC6, MVK, MXRA8, MYBPC3, MYO1D, MYO1F, MYT1, MYT1L, N4BP1, NAA11, NCAPG2, NCK2, NCKAP5, NCOR2, NDE1, NDRG1, NFIX, NMNAT1, NOC4L, NOD2, NOS1, NPIPA7, NPS, NPY4R, NRARP, NSUN6, NUB1, NXNL2, OAT, OLFM1, OPCML, OR11H12, OR4C46, OSBPL2, OTUB1, PAX5, PCBP3, PCNT, PCP4, PDCD1, PDE10A, PDE3A, PDE9A, PDGFA, PEPD, PFKP, PHLDB1, PHTF2, PHYKPL, PIWIL1, PLAUR, PLEKHA2, PLXNA4, PODN, PODXL, POTEA, PPIF, PPP2R2C, PPP5C, PPP6R2, PRCD, PRDM8, PRLH, PRLHR, PRR23E, PSMC2, PSPC1, PTCH1, PTPRS, PWWP2B, PXDN, RAB37, RALB, RALGDS, RAMP1, RASA3, RASGEF1B, RBFOX1, REPIN1, RFK, RGCC, RHOU, RIMBP2, ROCK1, ROR2, RPL38, RPTOR, RTP5, RXRA, RYBP, S1PR3, SALL3, SARDH, SCRG1, SDC1, SDK1, SEC14L1, SECISBP2, SEMA4D, SENP5, SERPINA12, SERPINA2, SERPINA5, SFSWAP, SH2D4B, SH3BGR, SH3BP4, SHISA6, SHISAL1, SLC13A4, SLC15A4, SLC17A9, SLC22A12, SLC2A10, SLC35F3, SLC7A10, SMIM17, SMOC2, SNTG1, SNX16, SNX32, SPIN4, SPRY3, SPSB1, SRC, SRRM4, ST18, STK25, STX3, SULF1, SV2B, SYCE1, SYK, TACC1, TAFA5, TARS1, TAS2R40, TBC1D16, TBCEL, TBX3, TBXA2R, TCP11, TECRL, TEX51, TFAP2C, TFCP2L1, TG, THBS2, TIAM1, TIFAB, TIMM22, TLR10, TLR2, TMEM114, TMEM119, TMEM130, TMEM132D, TMEM255B, TMEM38B, TMEM91, TMPRSS9, TMSB10, TNFRSF19, TNFSF9, TPM4, TPTE, TRABD2A, TRAF3IP3, TRAPPC10, TRIM48, TRIM49B, TRPM2, TSHZ3, TTLL2, TWIST2, UBE2K, UBE2QL1, UBIAD1, UCN3, UNC45B, UPK3A, USP29, VAC14, VANGL1, VIPR2, VWC2, WNT7B, ZBTB40, ZDHHC7, ZFP36L2, ZIC3, ZMAT4, ZNF12, ZNF436, ZNF454, ZNF506, ZNF536, ZNF605, ZNF716, ZNF836, ZNF92, ZXDA, ZZZ3
Column: 41467_2019_9970_MOESM12_ESM.xls-intersect_CFMS_H3K4me3_d0_annot-Gene_Name
Caption: Supplementary Data 9

Paper: PMC6486619 (part 3 of 8)
